Paper: PMC5381490
Source: Rummagene, which extracts columns of genes from supplementary tables. Genes are given as human symbols even where the study used another organism, and not in the table's order.

Column: srep05150-s4.xls-brain-Unnamed_1
Caption: Supplementary InformationSupplementary Table S3
Genes (566): CNPY3 SELE ZMYM2 LIN28A UBE2Q1 NIPBL MAPK7 IGSF3 ELK3 ARAF AS3MT ARHGEF1 LDLRAD3 HADH MYO6 ACTN1 NR2F6 MT-CO2 RFX1 ONECUT2 BMPR2 VIM RAF1 VDR TNS3 ICAM1 BACE1 F11R MAPK9 MPRIP SLC30A7 BCL2 ATP6V0E1 SLC39A14 PRP4K DDR1 ROCK2 FABP4 SEZ6 RASSF5 TWIST2 IL11RA MTCP1 CCL2 MBNL2 GJC2 EIF4EBP1 TXNIP MYH9 AHR SLC15A4 HMGA2 CNN3 PPARG RAB8B ANKRD27 SACK1H TRNP1 KANK1 DKK1 GNG10 PSAP TSC22D4 GGT5 KRAS LITAF PGM1 CD247 BDH2 PRUNE2 TTC39A ACTR8 LIN28B ITGA5 EFCAB14 MOSMO P2RX7 TMEM109 ELAVL1 GLI1 ELOVL1 EFR3B WT1 TUSC2 MMP13 ATPAF1 PTPN12 KAT2B EPHA5 SETD4 ACAA2 ARL1 NFE2L1 DSEL CFLAR CASC3 TERF1 CCNL2 SSRP1 NLGN2 SLC16A1 HMGA1 ULK3 SLC13A3 ALG9 SUCLG2 NFYB ADGRL1 CHSY1 DCUN1D5 SNCA MPHOSPH9 NPC1 RPRD1A RNF150 CHL1 CAPZA1 ATXN1 RPL29 OSBPL10 IKBKB CTBP1 CEBPA RARG FOXP3 TGFBR1 LIMCH1 MCL1 GLG1 CFAP97 NFE2L2 KMT2A INTS7 FAM135A PFN2 BTK CPEB4 RDH10 CD44 ETS1 SEMA4C SYPL1 CASP2 VAMP3 INPP5J GNAI1 AUTS2 HEPH IMPDH1 FCHO2 RET POU2F2 ELF4 RAB3GAP2 TSKU GALT NACC1 CFAP263 GARRE1 TP73 ARHGAP42 MAPK8IP1 TMEFF2 SHLD2 CNTFR SHTN1 CD34 CYP1B1 BRWD1 SEL1L LURAP1L DAPK1 BMI1 CDK2 CD164 PTBP1 LRRC1 PPP1R13L GON4L TXNL1 SLC12A5 GNAI3 AK2 RBM47 TMEM92 RAP1GAP2 ECI2 NCOA2 ARPC1B TP53INP1 CREB3L2 LAMC2 GGNBP2 UHMK1 PAK1 TLN1 ETF1 LASP1 ARHGAP29 B4GALT1 TIAM1 PSMA5 NAA15 PLEKHA8 NR3C1 PHF19 AGO1 RELA SLC7A6 MED16 FZD3 ATP11A FOXO1 FOXJ3 DCTD PUM1 BIRC6 RHOC KDM1A EDN1 DNAJC6 SEC11A AFTPH PLP2 KPNA4 CDC14B TEX261 CCND3 MTCH2 GCA DNAJA4 EFNB1 ARID3B MAP3K11 MET GNG12 SLC22A5 RDX REST CD59 CELF2 CDC42 ANKRD52 KCNQ3 FAM135B MPL USP48 SP1 STK4 CNOT8 PLPPR5 CCN2 CERS2 MKNK2 RHO VOPP1 MAFG RYK RBM27 DHCR24 DFFB IGF2 CRELD1 SERP1 FBXW7 MTUS1 ALDH9A1 CLDND1 TRIM29 APP REEP5 SMARCD2 LAMB3 GPM6A VEGFA CDKN1B POU4F2 WIPF2 RNF144A ERBB3 DNM2 SGK1 SLC35A4 RAVER2 HEBP2 HP1BP3 EID1 GRIN2A NEK6 SMO HDGF CAV1 DNAJC18 SRSF1 CDKN1A TAGAP TJP2 MTSS1 YWHAZ THSD7A PSME3 IFRD2 MAP2K3 PEA15 PRDM1 PTTG1IP MARCHF9 LDLRAP1 YY1 FNDC3B NTRK3 CTNND1 CHST14 PTEN RELN HES1 NR3C2 PARVA TTC7A SLC50A1 RBM24 ITGB1 TERT NNAT CCL5 NECAP2 ABCC1 RBBP5 AMIGO1 FLT1 KLF11 ATP1B1 PCDH8 PARP16 MIDEAS MAPK14 EZH2 BBC3 GSN EYA3 NOTCH1 VAT1L APPL1 CASR C1orf52 E2F3 RCVRN CHODL UBAP2 ASPRV1 MMP16 MED6 KLF13 NKIRAS2 IQSEC2 CDKN2A ADGRL3 EIF1 CDCA7 NFKBIZ ZFPM2 TARBP1 SLC17A5 EFEMP2 FNTB POU6F1 ANXA8 CGN FSCN1 IGF1R ELOVL5 DACT3 LMO7 FUT9 WDR45B ABHD5 RARA BPTF SRGAP1 PPAT IFRD1 IQGAP1 STAT3 CTDSP2 DNAJC1 PPM1D LMO3 MAPK1 CDK4 CANT1 SSH3 RAP1B MRPS27 LRRN1 RHOA ST7L AKT1 SLC7A1 IRF4 CYTH2 PABPC1 ITGB8 NFAT5 GALNT1 RXRB MAB21L1 SET NIBAN2 GAS2L1 TOM1L1 RAB34 SNAI2 E2F6 EN2 DNMT3A JAZF1 PPP2R2A PPIE TSC22D3 SCAF4 BMF SLC37A4 ZNF365 BMPR1B IL18 SRPRB COL1A1 PODXL BRCA1 STOM DCX SLC31A1 ETS2 HOXB3 ADIPOR1 SLC7A5 SPDL1 ERBB2 LACTB DRAM1 SMCO4 SLC45A3 ENTPD1 TMEM167B MITF SORCS1 EGFR DKK3 LDLR EREG SLAMF6 ZBED3 FBXO40 PLXNB1 TMBIM1 ENOX1 CXCL12 OAF PDCD4 FAM217B SETD1B ENDOD1 HTATIP2 KCNS3 CCNL1 ADORA2B DBI PLOD3 TMEM260 PSMF1 PLEC NANOS1 RNPEPL1 JUNB LYPLAL1 TMEM263 TUBB6 EYA4 CASP8AP2 ABCA1 UPP2 NR2E1 APEX2 AKAP12 VPS37C ETV6 LIF CDK6 SRSF6 ITPRID2 E2F1 NFKB1 CPNE3 STAM2 KRT7 N4BP1 INTS6 AFF1 BAK1 TGFA TNFRSF21 NME4 ARPC5 PDE4B MCM9 SMYD3 TMEM200B EFNA1 AP1M2 BCL6 LAMC1 TJP1 PGRMC2 LATS2 DDTL SETDB1 DGCR2 SLC44A5 ARHGEF3 NUMB UHRF1 COMMD8 HTRA2 CTDSP1 GFUS TP53 QSOX2 SAMD10 HOXC13 LPL ARF4 NLK OSBPL8 SCYL2 TRPS1 NRAS HRAS MAGT1 MECP2 PBX3 ABCC4 MAPK8 STK24 CDH1 CKAP4 LYPLA2 SLC7A14 CYP24A1 SMAD3 EBP ZNF395 IKZF2 TLCD3A MKLN1 CDX2 LSM14B SURF4 ZCCHC24 NUP93 CBFB MAP3K13 DMD LYPD3 SWAP70 SOX4 DCAF10

Column: srep05150-s4.xls-bone-Unnamed_1
Caption: Supplementary InformationSupplementary Table S3
Genes (17): HIPK3 BMPR2 THBS1 ESR2 PPM1A PAK1 SOD1 BBC3 KAT2B ITGA5 TGFBR2 MYLIP ARID4B SOD2 CPEB2 SMAD4 TP63

Column: srep05150-s4.xls-heart-Unnamed_1
Caption: Supplementary InformationSupplementary Table S3
Genes (437): DSCAML1 SLC16A9 CHST7 H3-3B SLX4 IBTK PER2 SNAPIN TPM1 DKK3 ZNF287 MED13 PDZD2 TENT4A MEF2A CALM3 ANKRD44 SYN2 TPM4 BLCAP IFT52 CCND1 MYO1B TAGAP GATA4 RRBP1 MINAR1 YWHAQ PGAM1 DCAF6 ST6GAL2 PWP1 NEFM PCDH11Y DUS2 MAST4 NSF WDFY3 MTMR12 RHPN2 PLEKHB2 AP3D1 ATXN3 PKDCC MARCHF4 ARID2 CDK14 MAP2K4 IRF2BPL RHOC MEOX2 CLCN3 SH3D19 NOTCH2 VCAM1 STRN3 MTX1 TCF21 CPEB3 LYST DOCK9 RAD21 POLR2K LEFTY1 RABL2B ADPGK G6PD ARCN1 GOLGA7 UBXN4 TPM2 SHTN1 GPD2 FBXW7 JPH2 ARMC10 ERBB4 PPIB KLF4 GCH1 CDC27 HACD2 SOX6 ASH2L MOV10 ANKRD29 CAP1 TEAD1 RAB23 MAFB PICALM TEX2 ETS1 RBM47 SLC25A22 OSBPL7 CIC CRK SPRING1 ATP2A2 EHMT2 FOXP1 ARF4 UBE2W GIT2 TIMP3 ARHGEF18 NEFL SLC25A1 ADCY3 FAM20C COG3 TEF HCN4 FAR1 RABGAP1L DYNLT3 RNF38 GJA1 LRP1 RABL2A MCOLN2 HAND2 CCDC186 KIF2A CSRP1 PDLIM7 TRIM2 REXO1 IQGAP3 HACD3 DNAJB1 GLYR1 NSUN4 SDC4 OAT PNP ACTC1 DSC2 USP45 NRP1 ARHGAP29 VEGFA SLC12A5 SPRYD4 ANP32B TPM3 PCOLCE2 LARP4 EFR3A CDKN1A PTBP2 ZFYVE21 CHRM5 PHLPP2 PTPRO PTEN TGFBR2 TGIF1 PCDH11X CSF1 SFXN1 ESR1 PTPRF CDK4 REST SYNE1 HPS4 ARID1A NR4A2 GOLGA4 GNPDA2 FMR1 MAN2A1 HSPA4 TSPAN4 SNX13 SOX4 ANP32E C2orf69 RPL15 PIM1 TRAPPC3 RNF213 HOXA10 PIK3R3 NETO2 ADAMTSL1 SLC4A10 MYCBP2 BMI1 HNRNPU RUNX3 PIKFYVE BLTP1 CCND2 JMY CHST11 RAB11FIP2 GRHL1 CDK2 GAK GNPNAT1 ITGA5 GRAMD1B SEC31B BAZ2B MSRB3 MON2 ADAR PTBP1 PRSS21 MORC3 SRXN1 NOX4 ADRB1 TRPS1 PGM2 PTPN7 PLK2 LATS2 TDP1 INPP5F SRSF9 KCNJ2 PTAR1 LASP1 BSDC1 ANXA2 LHFPL2 SLC44A1 CTSC CAMK2A DDX5 CORO1C CNEP1R1 SOX2 CDCP1 RNF141 GRIA1 SLC7A11 SRPRA KAT2B CBLN4 SNAPC1 FAM110C ADAMTSL3 CCT6A HOXA5 LRCH1 FNIP1 DNAJC30 ELOVL6 GRAMD2B WDFY1 LZTFL1 ABHD11 CEP41 BDNF SNX6 RNF138 PPARG THBS1 TOM1 TWF1 ITPR1 SGK3 POM121 TMEM229A EDEM1 ARF3 NEFH PDE10A TMEM143 CEBPA CAND1 TOB1 CNOT6 TWF2 TOB2 EVI5 CHSY1 PSMG1 GPR180 ATP6V1B2 PREX1 FMN2 IDH1 TMF1 DSTYK MRC2 USP28 AXL C1orf56 FERMT2 HSPD1 SH3BGRL3 KCNE1 RGS17 WDR11 PDCD4 COIL TAGLN2 KIFBP FAM135A PAX3 P3H3 ARID1B CCSAP PIK3R2 BCL11B APP ANPEP UNC93B1 CCNE2 KLF13 TNS4 BCL11A EPG5 CPOX ASPH DNMT1 CHST1 B3GALT2 MXD4 PPP1R37 AP3B1 TAC1 CACNA1I UHRF1 ZNF384 PXYLP1 DUSP10 JOSD1 XPO6 LIN7C C8orf44-SGK3 LRRC8A ARMC1 MMD KLHL42 SERP1 CNN3 DHX15 ATXN1 APPL1 IRS1 DNAJB12 AGMAT POLA2 SERPINB5 POLK CNIH1 HCN2 PTMA COL1A2 EML4 MPP1 SLC30A7 TP53INP1 UBE2Z EGFR NECAP1 ADAM19 LAMP2 UGP2 GATA6 MS4A2 G3BP2 SLC25A32 ARRDC3 PTGER4 SLC17A6 RFT1 DNAJC27 ATP6V0A1 SAC3D1 PIK3AP1 BCL2L11 ESRP1 MIA3 TLCD3A BCKDHB FBLN2 PPP2R5A CERS2 C2CD4C E2F1 CALM2 NKX2-3 HDAC4 EHMT1 ZC2HC1A WWP2 SEC23IP CD69 IP6K2 SPRED1 GOLGA3 ATP7A ALKAL2 OTUD3 ITGAV PLEKHG3 HOXA9 SSNA1 XPNPEP3 NELFCD MAP1B SLC45A3 BRI3BP KLHL14 SELENOT CSMD3 RIC1 WASL SNN NLK MTHFD2 ERGIC2 AGRN TPPP CDCA7L POGK GLRA1 MET ITGB4 DUSP5 PPCS LEFTY2 TMX1 SCRG1 ATP8B1 RNF11 MBNL2 UST RGS3

Column: srep05150-s4.xls-Kidney-Unnamed_1
Caption: Supplementary InformationSupplementary Table S3
Genes (104): MYOC TGFBR1 GATA6 HOXB7 ZEB1 G3BP2 COL5A3 BIRC2 PDCD4 KRT5 CXCR4 HOXD10 HMOX1 RAB30 PPARA BRCA2 TFRC DLX5 NFKB1 KIF22 AP1S2 SERPINE1 IL11 CXCL3 SERP1 IRAK1 KLF4 PCDH8 ATP2B1 CDKN3 RAB40B IL1B BCL2L2 CFH CCNA2 SPDEF SERINC3 ANXA1 IRAK2 MAP3K7 VCAM1 AP1S1 GDAP1 HOXA1 EGFR SNAI1 HOXB8 MAPRE2 ZEB2 CDKN1A MEIS2 BAP1 S100A9 PSMD2 HAS2 CD40LG NCOR2 IL1RAP USF2 PLAUR MEIS1 SNAI2 HOXA10 FZD1 FADD TGFBR2 RAB22A HOXA7 NF1 TRAF6 PA2G4 TCF4 FAS CTNNB1 MTA2 MUC17 HOXC8 FAF1 JARID2 UBE2I THRB CXCL8 ROCK1 BCL2 BRCA1 AKAP1 HOXD8 ERBB4 M6PR PLAT TLR2 BTRC ARHGAP29 CDX2 WASF3 ZFPM2 EZR TCF12 ITGB3 BACH1 CDKN1B FARP1 CDH2 EDEM1

Column: srep05150-s4.xls-liver-Unnamed_1
Caption: Supplementary InformationSupplementary Table S3
Genes (125): ATP1A2 HIPK3 SPARC TFG MAP3K1 LMNB2 AKAP9 SETD4 ALDOA MAPK11 SLC75A1 SMAD4 BBC3 LOXL2 EGR1 KIDINS220 RAB11FIP1 TP63 RHOA MAD2L1 AKT3 ENTPD4 RRM1 BCL2 CUL3 ESR2 TBX19 DLG5 ACVR1C ATP10D UBAP2 NFATC2IP RAB6B GTF2B AACS SLC7A11 ENTPD3 NUMBL C1D SLC7A1 FOXJ3 RAB2A RAC1 GALNT10 KIF20B FOXP1 ABCC3 ABCG2 PANX1 E2F5 DTL ITGA5 AP3M2 MYLIP IGF1R XPO6 CCNG1 GYS1 STX7 TRIB1 WDR44 CYP7A1 PRPF38A TPD52L2 ANXA11 PIM1 XPA BRD3 CDC7 PERP SEPTIN10 DUSP2 GOLGA6A ERLIN2 FAM117B GRIA1 BMPR2 PTP4A3 KAT2B ALCAM PRKAB1 HOXA10 EGLN3 HSP90B1 CLIC1 CADM1 ABCA8 DDOST RABGAP1 DDX3X RBL2 ANK2 PIK3R4 ARID4B RANBP3 CD164 CUL5 SMARCB1 MECP2 THBS1 ADAM17 MSN RACGAP1 ERCC3 PDE2A MCM10 SEMA4D CDKN1B TGFBR2 BARD1 FUNDC2 DSTYK ENOSF1 ADAM10 SRF HRH1 G6PC3 CPEB2 BCL2L2 B3GALNT1 MIS12 NCAM1 WNK1 ODC1 ATXN7

Column: srep05150-s4.xls-skeletal_muscle-Unnamed_1
Caption: Supplementary InformationSupplementary Table S3
Genes (228): HCN4 PSMG1 POM121 ARMC10 PPP2R5A ZNF384 LRRC8A TPM2 LARP4 PAX3 AP3B1 KRT7 PLEKHB2 HNRNPU SRXN1 MET MOV10 TPM1 KMT2A HPS4 UNC93B1 SPRING1 SYNE1 CCSAP BCKDHB MXD4 ANP32B HCN2 KLHL42 CASP9 LDLR ASH2L SRSF9 POLR2K RNF213 XPO6 PKM TIMP3 CDKN1A BCL2L2 MTX1 MTHFD2 RABL2B GAK SLC25A22 TXNIP GNPNAT1 ADPGK FERMT2 AXL NETO2 IP6K2 ARID2 AP3D1 IFT52 INPP5F PPIB DHX15 WDFY1 RBM47 ITGB4 PRSS21 SOX6 GNPDA2 DCX TWF2 TDP1 WDR11 SETD1B SNAPIN NSUN4 RABL2A UST PIM1 ABCC1 SFXN1 EHMT2 GJA1 NTRK3 CELF2 HDGF MMD ESR1 ARHGEF18 PXYLP1 ANXA2 KCNQ1 PREX1 ETS1 CDKN1B KCNH2 CNOT6 ARCN1 HACD2 NRP1 H3-3B FSCN1 VEGFA PTMA AGRN UHRF1 FOXP1 LASP1 ARHGAP29 TRIM2 AGMAT COIL CDCP1 EML4 GATA4 HSPA4 CTSC POGK PICALM DNAJB1 BRI3BP DDX5 KCNJ2 CEBPA SLC12A5 BLCAP NOTCH2 EGFR CNN3 KCNE1 ATP6V0A1 TRAPPC3 RAB11FIP2 ABHD11 MCL1 AGO1 TMX1 ARID1A SAC3D1 RFT1 SERPINB5 TWF1 ARF3 YWHAQ SNX6 RRBP1 RABGAP1L PDLIM7 ANPEP HAND2 OSBPL7 GATA6 PITX3 BDNF ANKRD29 CLCN3 ATP6V1B2 LIN7C TAC1 CHSY1 CDK14 MED13 SLC44A1 MEF2A CHST11 SEC23IP RNF138 BMI1 HDAC4 ADORA2B OAT GOLGA7 TLCD3A POLA2 ARF4 THBS1 FBLN2 CALM3 XPNPEP3 LRP1 CAND1 SSNA1 GCH1 EHMT1 CORO1C CALM2 SH3BGRL3 CAP1 TPM4 PWP1 KIF2A SDC4 PDCD4 GPD2 E2F3 TAGLN2 G6PD NOTCH3 IQGAP3 NELFCD SERP1 RELN PTBP1 CERS2 PGM2 ADAR FBXW7 PTPRF PTK2 SHTN1 TGFBR1 IGF1R MTMR12 HSPD1 MON2 AFF1 SLC16A9 TNS4 TSPAN4 IRF2BPL MRC2 TPM3 LZTFL1 CSRP1 E2F6 HACD3 CACNA1C SLC25A1 PTBP2 DBI PNP CPOX C1orf56

Column: srep05150-s4.xls-lung-Unnamed_1
Caption: Supplementary InformationSupplementary Table S3
Genes (18): TWF1 TOM1 HOXA9 IRS1 VCAM1 CRK SLC45A3 SPRED1 VEGFA SOX2 PIK3R2 DNMT1 CCNE2 PTPN7 RGS3 PLK2 TWF2 E2F1

Column: srep05150-s4.xls-placenta-Unnamed_1
Caption: Supplementary InformationSupplementary Table S3
Genes (747): CYLD SLC44A1 TENM4 DAZ3 SNRK NOC3L FAM13B PPM1A CCR6 CREBL2 DIRAS2 PHF20 HOXB9 RPP14 DUSP4 SMARCA1 SALL1 TMEM263 LRRC10 AVIL ELAVL1 DTX3L GFRA2 HMOX1 COL18A1 ANKRD13B TPCN1 GLIS3 KDM7A SYNJ2BP KNCN WNT4 EGLN3 HOXA5 MCL1 MORF4L2 BIVM ACSL6 CLCN5 NOVA1 NFYA APOLD1 CTDSPL MICOS10 FGD4 CYBB MIPOL1 RIMBP3 HNRNPC MARCHF4 WARS1 CA12 KCNJ2 STK4 ZBTB20 MFAP5 ELK4 NR3C2 TTC8 BHLHE41 GIN1 PDIK1L ADGRG2 SOD2 SYT14 VASH2 FZD3 SETBP1 PADI1 RAPGEFL1 CMTM4 MAP4K4 EEIG2 RIMKLB TBX15 GNPDA2 FNBP4 L3MBTL1 SH3PXD2A DBF4 TPRG1 SRPK2 SLC7A14 ASH1L ACOT13 FNIP2 KLHDC1 SASH1 TFE3 HENMT1 TEAD1 GABRB2 HOXC10 RMND5A CFAP157 RPUSD4 HIF1A ZHX1 STK17A SLC15A1 NACC2 STRIP2 RELL1 RGS4 NFATC2 ELL2 TSPAN33 RSBN1 GRIA3 DAZ1 SCN3B ZNFX1 DDHD1 CHST15 RASL11B POLK TAP2 LRP6 JRKL SAMTOR ADAM9 ARAF RB1 USP12 GRM5 SHANK2 MARK1 ZEB2 TRPS1 NFIB BCDIN3D CHEK1 RAD23B GPM6A RYBP NUBPL PCDH8 ZNRD2 VXN USP36 PRDM2 CDC14A ANO4 CAMSAP1 FBXO34 RAB9A ID1 PKP2 CUX2 AGO1 PACRGL FNIP1 RDX FBXL5 KDM1B KIF4A MOBP PTP4A1 SYNPO2 ZSWIM6 VWA3A TAB1 PRDM5 RHOC SUN2 PRKAR1A ZNRF2 DVL2 DAZ4 CYP26B1 SRSF10 ACVR1 SAMD4A PICALM AKR1D1 AKT2 IER3IP1 KLHL12 NSG2 TMEM74 SHC4 ZNF800 LHX6 TSPAN2 CDCA7 RASSF2 LTN1 EBF1 DDTL ANLN IKZF2 ADGRB3 ELAVL2 PPP2R5E GPR12 SEMA6D AQP8 ADCY1 RADIL LYZ DPP10 EXTL3 MCCD1 RNF149 LRRTM3 LDOC1 NR3C1 ZNF473 TEAD3 EIF2S1 TMOD2 TMEM150C GNB5 INPPL1 OLIG3 EBF2 ACTR3 KLF3 SNX22 ARF3 SPOPL PGAP3 AAK1 DCP1A PBLD ZNF395 MPZL1 TRIM33 RYR2 PIK3R5 BCLAF3 OXR1 COL11A1 ETV5 LMO3 NAPEPLD RAP1B ELFN2 KCNV2 HIPK2 GUCY1A1 DHCR24 RTN3 SFRP2 CHD2 RECK DENND1B KCTD14 PHC3 SMIM14 NUP58 ALPL RNF44 TMEM183A RAD52 XPA PAPSS2 OSBPL6 LEMD2 ATF6 PTGR3 PHC2 CIB4 TNPO3 PKN2 SLITRK2 FAM234B DYRK4 MAGEE1 FIGN ATP6V1H MAP1LC3B CFL2 ARHGEF4 SON VPS26A TCAF2 PARP8 STK17B NR2C2 ASF1B TMPO ZNF282 CTXN1 MARCHF5 ACTR8 VSTM2B SLC35F6 ARHGEF10 LOXL4 KLB LEFTY1 RALGPS2 SLC14A1 CHMP4C FAM107A BEND4 PAK5 LRP2 FZD6 CNOT7 EFEMP1 CD44 ADCYAP1 RNF180 RAP2C DHX35 SCML4 CELF2 SORBS3 FHDC1 LRRTM4 GNG10 GPR85 ZYG11B ADAP1 DICER1 WNT6 SOD1 LRRC8C GPSM2 FOXJ3 UTP15 PRC1 EPHA2 ANKZF1 POLR2L FZD9 PHF21A GDF6 ATAD2 C9orf78 USP37 TMEM39A DCAF15 CSDE1 SEMA4C C9orf72 AKAP11 CCNF CREB1 TEX30 CYB5R4 HES1 UBE2V2 INPP5K VDR FERMT2 NIPSNAP2 GLTP TNFRSF19 GALNT10 WNK1 POMP YARS2 MORF4L1 RIMBP3B FBN1 ELOVL7 ETF1 JAK1 ARHGAP30 TRIM52 CELF1 CDH8 PTPRU STK26 TET2 PTGFRN LPIN1 YES1 SMC1A MTPN VGLL2 TNNI1 OSTM1 INTS13 CENPF MRE11 ZNF292 MAP7D1 PARD6B ARF6 DCP2 CWC22 LAMTOR3 LATS2 SLITRK4 ALOXE3 NPEPPS LCORL FYCO1 ASF1A OCRL ACVR2B CFAP44 HMGN1 TSC22D3 FBXW11 OLFML1 CCDC141 MBD2 SUFU CCNE1 RB1CC1 RGL1 PHACTR4 APP ATRN WEE1 MBLAC2 RPS6KA3 CEP76 ESRRB GNA12 KPLCE RIC3 KCNJ8 EIF3A CPEB1 VPS33A GGNBP2 CNOT6 SAXO6 SCARB2 APAF1 TBR1 DMRT3 USP5 PGBD5 MBNL2 SREK1IP1 STX3 RBM41 TRIM63 FAM124A PRDM4 CLK4 SMG7 CHAF1B UBE2B SCRN2 RANBP10 RPGRIP1L RAB22A PAK1 PFKFB4 TNFRSF11A AKAP5 PCGF5 MAP2K4 CPA6 ARL2BP CYP4V2 GIPC3 PKIA TFAP4 GABRA4 PPP2R2A IGDCC3 CAPN13 CROT MAML2 FUBP3 IGF1R TXNIP RIMBP3C RABEP1 PLAGL2 THEM4 DCUN1D5 DAZL RARB EPCAM NME6 FAM171A1 SYNGR4 ABCB10 LCOR ZBTB5 MYOD1 MCM10 HNRNPK TBC1D2 SH2B1 ABCG2 TMEM14A CD109 ZC3H13 ID3 A1CF TMEM9B KIF1B PCYOX1 MED12 ORC4 GRIA2 ISM2 ATP10A TARDBP NAAA CRLS1 TNFAIP1 KRT34 DOCK5 TBC1D8B GATA4 SLC13A3 SYT9 SF3A1 SLC25A33 TLR7 ATP13A3 TMCC1 UBXN1 PTCH1 HBP1 PDIA6 PIK3R1 MTCH2 MAP3K13 ASRGL1 HBEGF NR4A2 MEF2C MTMR9 ISL1 CDC25A C2orf68 REEP3 MTFR1 SSX2IP ARHGEF3 MTMR4 RPIA KLF13 OTP ERCC8 SEC22A MPC1 KCNIP4 PHKA1 TUSC2 C2orf69 SATB2 GPR88 ANXA11 SLITRK1 FILIP1L BECN1 SHB ZFP14 LRIT1 ZNF25 HMGB3 SUDS3 ADAMTSL3 GMEB1 HMG20A SNAPC1 TMEM240 RAB28 ADAMTS5 EDA CD2AP KCNJ14 ATRNL1 BSN HOXD10 OLFM3 ZNF654 OSBPL8 SEMA3A KCNC4 CBX4 LMNB1 PNN CCNE2 L3MBTL3 ARID4B HERPUD1 C1orf21 VEGFA TIMM17A CD83 PELI2 NAB1 NHLRC2 DENND5B CDK19 MIB1 MRPL35 PHF13 ZNF608 BGLAP COPS2 CCND1 GYS1 DERL2 CEP350 TMX1 CREB5 ZKSCAN1 SLCO3A1 ASIC2 PTPN3 FAM53C TSN ARCN1 EXPH5 CACNA1I KIF23 KCNA5 DCAF12 SOX2 HSPA13 TMEM245 PTDSS1 PRICKLE2 EWSR1 NFIA FMR1 RNF185 MTUS2 TGFBR2 VPS54 EGR1 HOXB3 GSE1 TRERF1 CSDC2 GALNT3 ZNF367 RBKS INSIG2 LEMD3 REPIN1 C5orf63 PPP1CC PLEKHS1 STEAP3 CYTH1 NLGN1 LAMA3 DRAM1 CDH3 C5 CLTB DAZ2 CD24 TLX3 ZFPM2 DCAF8 EDNRB PARS2 PLIN5 PIP5K1A USP8 TNIP1 DBN1 GJB7 HELZ TWSG1 CCDC91 MDGA2 HIF1AN PBK RELA TFCP2 TMEM53 MPLKIP CBL PLXND1 SS18L2 CBLN2 E2F7 RHOU ZNF521 NAP1L3 WDR1 TDRKH WDR26 TSEN34 WT1 GLT6D1 PPARA TNS1 SI SLC7A3 TOX CTNNAL1 EDN3 TOX3 CDKN1A SLC9A1 MICA RLIM ADCY2 CCNG1 CDADC1 HLA-DRA B3GAT3 BAZ1A GAS2 TBX21 ERBB4 GRM8 TMEM170B DNAJC25-GNG10 GHITM POP4 PAG1 SPATS2L RWDD2A EFHC1 LUC7L2 QSER1 ALDH18A1 PDK3 ENAH UBR1 PRDM8 KRT2 IL6ST SUMO2 RBM18 AGXT2 TERF2IP TRPC4AP MOSPD1 CGGBP1 ZBTB26 IL1RN MKRN1 PLEKHO2 TIPARP FLT3 CD300A YTHDF3 MFN2 NAA30 DNAJC25 MEIS2 CNGA3 ODF2L EPHA5 HOOK3

Column: srep05150-s4.xls-Testis-Unnamed_1
Caption: Supplementary InformationSupplementary Table S3
Genes (546): LPP TRMT9B EPS8 HELZ ARL4C SLAIN2 PALLD RBM27 MDGA2 ZNF644 ERO1A PTPRD MYC PRTG CNTNAP3B CPEB2 ENPP4 ZAP70 MTMR12 RAB3D MARK3 GEM HNRNPC SRGAP1 ATXN3 PIK3C2A SP3 PTPRO PITPNA BMPR1B ZBTB6 CARNMT1 HEBP2 PTBP1 PLXDC1 RIMS2 USP14 ST8SIA1 DUSP1 RFX7 AMOTL1 ARHGEF38 ALG2 RSRC2 CAV1 ANKH COL12A1 AGO3 PTBP2 ATF7 BLOC1S6 RAB11A ADIPOR2 HAND2 CSTF2T GK5 SRSF2 TMEM87B MSR1 TAB2 COL4A1 SMAD5 PTTG1IP APH1B PPARGC1A RYR3 MTR ARFGAP2 SERTAD4 PIK3IP1 SOS1 KIF13B PTEN SNX16 ITGA7 ZNF608 PTPRG TTL ZNF200 GPR65 SLC5A3 SEPTIN10 C3orf38 LMLN B4GALT1 INTS6L EDEM1 ETNPPL TUB HRCT1 XPR1 CLIC6 STT3A SLITRK4 GXYLT1 TMEM50A GGA2 SBNO2 MMP1 SPDEF CREBRF RAB34 MOCS1 EIF5 PRKAG2 PHYHIPL GRIA4 ECI2 PPARGC1B TMC7 SNX18 CRTAP EPHA3 SORD FOXO4 PLXNB2 ATP1B1 SPOPL CHODL QKI CD274 RFFL DRAM1 USO1 BCAT1 TFAP2B NAPEPLD SYT11 TSPAN9 SCYL3 RYK HDAC8 PPARA RHOG RCBTB2 ARID3B NFKB1 ABCC4 SAP30L XRN1 TYK2 MYORG DNASE2 RPS6KB1 CREM GRP TARBP1 SLC35F5 FOXQ1 LCOR NSD3 ASCC2 SLC30A7 GDAP2 TPD52L2 IPO11 S100A8 PAM PSKH1 GALNT13 CNKSR2 SLC25A30 ZBTB5 TMED1 LIN28B MAGT1 ANXA11 GRAMD2B TCTA SPTLC3 CASP7 DHRS1 GHR SEPSECS TAF5 RFX4 SCML4 BEND4 GCDH AGBL2 OSBP EEA1 CERT1 PI4K2B SLCO4C1 PRKD1 TP53I11 RAG1 SHMT1 RBMS3 MAPK1IP1L PRSS54 NTRK3 ACVR2A ZNF280B SLC25A4 TRIM71 MED12L THAP2 USP47 FZD4 TCF12 ROCK1 AFF4 DMRT1 COL2A1 MYB G3BP1 NAA15 TMEM134 PGGT1B ACAA2 LAMC1 WIPF1 RELA HMGA2 SIX4 BPNT2 BACH2 SERINC2 KLF13 EDIL3 DNAJB1 GRID1 PXDN TOR3A HEATR5A CAMK4 SLC10A7 MYO10 MSTN PTPN9 SLC38A9 FLOT2 RHOQ PHACTR2 ZNF800 ARHGEF9 FIGN CNEP1R1 XYLT1 GLRB ZBTB7B ITGA10 CRKL SLC66A3 TTC7A GLB1 MS4A13 PRRX1 GTF2E1 ASPA HACD3 CPNE3 ANAPC7 SNAI2 CDK4 C6orf62 CPNE2 SESTD1 PLSCR3 MED6 SRSF6 RYR2 BNC2 PEG3 AFDN NR3C1 BMP6 ATF7IP TRIM45 XRCC4 CDK6 VAMP3 TPR IL10 ATXN7 TOR1AIP2 MYRF FRMD4B RNF213 PARP16 AGFG1 POU2F2 REV3L STOM SCN7A STARD13 IQGAP1 QSOX1 MEIS1 SLC16A13 SYT2 VCPIP1 MSRA CCDC89 PTPN14 SLITRK6 PHF6 SULF2 SLC16A1 SLC16A9 FAM174B NDST3 ADAM17 ZPLD1 RAB11FIP1 ZNF474 LEPROTL1 ATP8B1 KIF1B ITGB1 RNPEPL1 COL15A1 NELL2 MDC1 PAPSS2 COQ10B FLT1 HEATR1 VEGFA PPP1R13L PHF19 PLXNA3 MYCN ATP7A GGNBP2 RIMKLB SESN3 EVI5 FAM43A SLC37A4 KCNB1 HTR3E ENOX2 PCTP FRMD8 PPFIBP2 FAM177A1 C2orf69 LRRC1 LMAN2L HDAC1 GALNT1 DNAJC1 SERTAD2 SLC31A1 CDC14B MVB12A LHX2 ELK3 NECAP2 RAD17 MACO1 SELENOT GRIA2 CXorf38 ALKBH1 TMEM68 LRRC57 PLEKHH1 GLI3 PARD3 NR3C2 C17orf78 SORCS1 SYPL1 KCNK10 ARL6IP6 NWD2 SHANK2 ASH1L BCL2 MIOS PJA2 GGPS1 ZC3H14 RNF128 SETD7 LUC7L2 FAM117A DDX3X STYX KIAA0753 DEMA1 ZNF219 ZNF536 ANTXR2 PDCD6 PCDH8 RYR1 CTDSP1 NID2 DLC1 MPHOSPH9 CDC25A ITPRID2 KCNK2 SFT2D3 MAPK14 CRTC3 STARD3NL KLHL24 RBL1 PRKCE TECPR2 SPINDOC CCND1 CEP85L SENP2 PPHLN1 RHOU MYH9 SNTB2 RORC MOB1B MEAF6 CCNE2 ELF3 YIPF1 OGFOD3 CPED1 FOXP1 ABCC1 PARP8 NIPAL4 METAP2 UHRF1 RAB11FIP2 ATL2 ARL5B ATMIN MET NEXMIF EFHC1 MCL1 SPRY3 NFATC1 RBX1 STRBP SERP1 GCOM1 C1GALT1 SLC25A3 LRFN1 GRIA3 SLC15A4 CCNA2 SCN1A DDX6 FPGS FIGNL2 CAPN6 RAB27A HIPK3 CAP1 RMND1 USP27X EYA2 GMNC BOLL PPIL4 RBFOX1 SLC17A5 PABPC4L NUMB PTPN12 SPCS3 ERAS EIF4G2 RTCA ZNF449 MID2 CFAP97 NPAS3 IL6R ATXN7L2 CPEB3 BHLHE41 CHIC1 HAS2 WASL PGM2 SCN3A PTBP3 SLC16A10 DENND6A RBFOX2 TRHDE PDE6C SYT1 FHAD1 CD164 GRIK2 LRRC58 IL11 REPS2 CEBPA RREB1 LCLAT1 SUB1 CHD7 DSN1 E2F3 TBX22 SLC30A2 EYA4 GALNT2 SHPK SMARCAD1 MYH10 P4HA1 KANK1 GLI2 CDKN1C ANO5 DIP2B STK36 TMEM41A DYRK2 GPT2 SREK1 MSRB1 CLASP1 TWSG1 ZCCHC24 OLIG3 KCNMB3 CHSY1 CBX4 CPT1A NEMP1 ARL5A WTAP EML6 PIKFYVE NCOA7 AGO4 DORIP1 ARK2C JADE1 HECTD2 TTC31 PGRMC2 MEF2C RBM24

Column: srep05150-s4.xls-Spleen-Unnamed_1
Caption: Supplementary InformationSupplementary Table S3
Genes (31): CFH CHUK FAS RHOB CDKN3 MTA2 BRCA2 IRAK1 ERBB4 CD40LG NFIX FADD E2F1 TLR2 MEF2C CXCL8 NFIA NFKB1 CCNA2 CXCR4 ROCK1 KIF22 IRAK2 TRAF6 FAF1 EGFR LMO2 PA2G4 CDKN1A BRCA1 STMN1

Column: srep05150-s4.xls-Thymus-Unnamed_1
Caption: Supplementary InformationSupplementary Table S3
Genes (22): FOXO1 KRAS PRKCE PRMT5 CLOCK MED1 LRP1 VEGFA FOXO3 ERBB3 TSC22D3 INPPL1 IL24 ADCY6 IL32 DDX5 ZEB2 CDKN1A SIGMAR1 EP300 RARG ZEB1

Column: srep05150-s4.xls-pancreas-Unnamed_1
Caption: Supplementary InformationSupplementary Table S3
Genes (36): FAM131B COL4A4 TBX2 CDC42 PLS1 PTEN PLXNA1 PTCHD1 LRP8 DIXDC1 ROBO1 NRK PPM1D MSR1 AUTS2 ACOX1 WDR1 SLC22A15 DLX2 CCNT2 EZH2 NR4A2 CD44 SLC35D1 DCUN1D4 ZNF148 SIRT1 GTPBP10 SOCS6 SNX30 LIMA1 INSYN2A SKIL ZMYND11 NKAPD1 RFX4

Column: srep05150-s2.xls-bone-Unnamed_12
Caption: Supplementary InformationSupplementary Table S1
Genes (42): STAT3 HDAC2 MYC NRF1 SP1 MAX PAX5 E2F1 TFAP2A HEY1 EGR1 POU2F2 ETS1 RXRA TCF12 ELK4 TFAP2C USF1 SUZ12 GATA2 CTCF NANOG TCF4 SIN3A YY1 E2F4 FOXA1 ZNF143 E2F6 FOXA2 JUND BATF TBP TAF7 PBX3 TAF1 MXI1 EBF1 ELF1 EP300 BCL3 NFKB1

Column: srep05150-s2.xls-brain-TF_name
Caption: Supplementary InformationSupplementary Table S1
Genes (85): SPI1 ZNF263 NANOG E2F4 USF2 GABPA SP2 USF1 MAFF HNF4G ATF3 TAF1 GTF2F1 TCF4 E2F6 REST BRCA1 TAF7 RFX5 IRF3 NFYB ZEB1 EP300 TFAP2A HEY1 ELF1 ZBTB7A JUN BCL3 STAT3 EBF1 MXI1 E2F1 ZZZ3 MAFK NRF1 EGR1 BATF FOXA1 ZNF143 JUND TCF12 CHD2 IRF1 PAX5 NFE2 RXRA FOS SP1 IRF4 TBP STAT1 BCL11A ELK4 CTCFL PBX3 SIN3A ETS1 SMARCC1 SREBF1 TAL1 YY1 TFAP2C MAX GATA3 GATA1 HMGN3 NR2C2 POLR3A SRF SUZ12 POU5F1 FOSL1 NFKB1 CTCF JUNB NFYA MYC HDAC2 BCLAF1 GATA2 FOSL2 HNF4A POU2F2 CEBPB

Column: srep05150-s2.xls-heart-TF_name
Caption: Supplementary InformationSupplementary Table S1
Genes (33): MAFK SIN3A CTCF EGR1 JUN SRF NRF1 ELF1 ZNF263 TBP USF1 GATA2 BCL11A CTCFL ETS1 TCF12 YY1 FOS EP300 GABPA HDAC2 E2F6 ZBTB7A TAF7 SIX5 BCL3 CEBPB POU5F1 SP1 JUND NANOG MAFF TAF1

Column: srep05150-s2.xls-kidney-TF_name
Caption: Supplementary InformationSupplementary Table S1
Genes (69): USF2 SIN3A NFKB1 FOXA2 JUND CTCF EBF1 TCF4 BCL11A HEY1 YY1 EP300 RFX5 ZEB1 ELF1 ATF3 SPI1 IRF4 CEBPB GATA2 GABPA SUZ12 PAX5 E2F6 NFYB BATF NFE2 ESR1 BRCA1 MEF2A SMARCC2 RXRA SMARCC1 GATA3 JUN NRF1 ZBTB7A EGR1 ZNF263 JUNB FOS FOSL1 MAFK STAT3 NFYA HDAC2 USF1 FOXA1 GTF2F1 MAX FOSL2 TFAP2C MYC SP1 ZNF143 BHLHE40 ETS1 E2F1 MXI1 TCF12 MEF2C POU2F2 HNF4A TBP ZBTB33 TAF1 REST BCL3 HMGN3

Column: srep05150-s2.xls-liver-TF_name
Caption: Supplementary InformationSupplementary Table S1
Genes (62): EBF1 JUND GATA3 GATA1 USF1 TFAP2C RFX5 SP2 STAT3 IRF1 ETS1 MAX NRF1 YY1 CTCFL BCL3 PAX5 ZBTB7A FOXA2 TBP TAF7 IRF3 SIN3A TFAP2A TAF1 FOXA1 USF2 FOSL1 EGR1 E2F1 RXRA NFKB1 CHD2 TAL1 HEY1 SUZ12 E2F4 GATA2 NFYA SP1 MXI1 NFYB POU2F2 ZEB1 REST CTCF BATF ELF1 ZNF143 EP300 FOS TCF12 CEBPB HMGN3 E2F6 PBX3 ELK4 NANOG GABPA HDAC2 MYC TCF4

Column: srep05150-s2.xls-lung-TF_name
Caption: Supplementary InformationSupplementary Table S1
Genes (9): ZNF263 ETS1 EGR1 CTCF CTCFL E2F6 SIN3A ZBTB7A GABPA

Column: srep05150-s2.xls-placenta-TF_name
Caption: Supplementary InformationSupplementary Table S1
Genes (42): SP1 CTCF USF1 BCL11A MAFF FOS CEBPB FOXA2 ZBTB7A E2F6 GATA1 YY1 TAF1 TCF4 TBP EGR1 GATA3 HNF4G HNF4A GTF2F1 TAL1 FOSL2 HDAC2 NANOG IRF1 GATA2 JUND MAX EP300 TFAP2C PRDM1 ZNF263 ETS1 HEY1 EBF1 STAT3 MXI1 FOXA1 REST RXRA MAFK JUN

Column: srep05150-s2.xls-skeletal_muscle-TF_name
Caption: Supplementary InformationSupplementary Table S1
Genes (51): REST BDP1 ELK4 MAFF E2F4 ZBTB7A IRF4 BRF1 HSF1 TBP ELF1 CHD2 MYC MAX EBF1 FOSL2 IRF1 CTCF HMGN3 NR2C2 TAF7 MAFK NRF1 YY1 HNF4A TAF1 EGR1 GATA1 GTF3C2 BRCA1 HDAC2 GATA2 POLR3A USF1 SPI1 PAX5 EP300 SP1 FOS ETS1 NFKB1 SRF ZEB1 CEBPB E2F6 HEY1 E2F1 BCLAF1 GTF2F1 USF2 GABPA

Column: srep05150-s2.xls-spleen-TF_name
Caption: Supplementary InformationSupplementary Table S1
Genes (47): HEY1 BHLHE40 NRF1 BCL3 GATA2 MAX TAF1 CEBPB USF2 EGR1 PAX5 ZNF143 EBF1 NFYB RFX5 MEF2A BCL11A SIN3A FOS BATF USF1 IRF4 TCF4 STAT3 HDAC2 SP1 RXRA TBP SPI1 TCF12 MYC YY1 FOXA2 HNF4A MAFK NFKB1 MEF2C TAL1 GABPA JUND EP300 GTF2F1 JUN FOXA1 ELF1 NFYA POU2F2

Column: srep05150-s2.xls-testis-TF_name
Caption: Supplementary InformationSupplementary Table S1
Genes (24): JUN SIN3A ZBTB7A MAX TFAP2C REST NFKB1 HMGN3 MAFF ZNF263 ELF1 GATA3 E2F4 MAFK JUND E2F1 STAT3 HEY1 EGR1 FOS SPI1 E2F6 EBF1 CTCF

Column: srep05150-s2.xls-thymus-TF_name
Caption: Supplementary InformationSupplementary Table S1
Genes (33): MAX CTCF ETS1 TBP E2F1 TAL1 TAF1 HEY1 GABPA TFAP2A TFAP2C FOXA1 MYC NFYB SMARCC1 USF1 EGR1 FOSL1 E2F6 CEBPB STAT3 IRF1 USF2 GATA3 SIN3A ZBTB7A SPI1 CHD2 EP300 ELF1 HMGN3 SUZ12 TCF4

Column: srep05150-s3.xls-2_tissues-2_tissue_tissues_in_which_TF-TS_miRNA_interactions_can_occur
Caption: Supplementary InformationSupplementary Table S2
Genes (14): BCLAF1 TF ATF3 SP2 POLR3A NFE2 JUNB MEF2C NR2C2 POU5F1 BHLHE40 HNF4G IRF3 MEF2A

Column: srep05150-s3.xls-3_tissues-3_tissue_tissues_in_which_TF-TS_miRNA_interactions_can_occur
Caption: Supplementary InformationSupplementary Table S2
Genes (5): PBX3 TF BRCA1 SRF SMARCC1

Column: srep05150-s3.xls-4_tissues-4_tissue_tissues_in_which_TF-TS_miRNA_interactions_can_occur
Caption: Supplementary InformationSupplementary Table S2
Genes (12): ELK4 CHD2 GATA1 FOSL1 TF CTCFL IRF4 NFYA RFX5 TFAP2A FOSL2 ZEB1

Column: srep05150-s3.xls-5_tissues-5_tissue_tissues_in_which_TF-TS_miRNA_interactions_can_occur
Caption: Supplementary InformationSupplementary Table S2
Genes (16): MXI1 SUZ12 NANOG NFYB POU2F2 TAF7 FOXA2 E2F4 ZNF143 BCL11A HNF4A TF TAL1 IRF1 GTF2F1 BATF

Column: srep05150-s3.xls-6_tissues-6_tissue_tissues_in_which_TF-TS_miRNA_interactions_can_occur
Caption: Supplementary InformationSupplementary Table S2
Genes (12): PAX5 JUN REST TF ZNF263 BCL3 GATA3 TCF12 USF2 SPI1 HMGN3 RXRA

Column: srep05150-s3.xls-7_tissues-7_tissue_tissues_in_which_TF-TS_miRNA_interactions_can_occur
Caption: Supplementary InformationSupplementary Table S2
Genes (10): TFAP2C TCF4 MAFF NRF1 FOXA1 E2F1 MYC TF MAFK NFKB1

Column: srep05150-s3.xls-8_tissues-8_tissue_tissues_in_which_TF-TS_miRNA_interactions_can_occur
Caption: Supplementary InformationSupplementary Table S2
Genes (10): CEBPB HDAC2 SP1 TF GATA2 GABPA YY1 EBF1 JUND STAT3

Column: srep05150-s3.xls-9_tissues-9_tissue_tissues_in_which_TF-TS_miRNA_interactions_can_occur
Caption: Supplementary InformationSupplementary Table S2
Genes (12): USF1 TAF1 TF ZBTB7A MAX HEY1 ETS1 ELF1 TBP SIN3A FOS EP300
